Paper: PMC6766782
Source: Rummagene, which extracts columns of genes from supplementary tables. Genes are given as human symbols even where the study used another organism, and not in the table's order.

Column: CPT-106-432.nxml--End_points
Caption: Table **1**  Primary and secondary end points of probe drugs and metabolitesCYP1A2AUC0–t Day 17/Day 1AUC0–t Day 8/Day 1Cmax Day 17/Day 1Cmax Day 8/Day 1CYP2B6CYP2C9CYP2C19CYP2D6CYP3A4P‐gp
Genes (6): CYP2C9, CYP3A4, CYP2B6, CYP2C19, CYP1A2, CYP2D6
